Paper: PMC6460770
Source: Rummagene, which extracts columns of genes from supplementary tables. Genes are given as human symbols even where the study used another organism, and not in the table's order.

Column: 41437_2018_Article_151.nxml--Sp
Caption: Supraspecific pairwise FST values range from 0.216 to 0.618 for dataset 1, 0.166 to 0.**4**  Pairwise FST values and pairwise geographic distance (PGD in km) of Magnolias from the Caribbean and MexicoCUDODDOMEKMHAMLACPALPORSPL
Genes (5): LCT PIN1 POR SGPL1 SOX10
